Gene lists read by software from the paper's tables and supplementary files (Rummagene). Names were converted to human gene symbols, whatever the organism studied; row order is not kept.

Genes (8): MIF CD14 IL18 IL6 CD163 IL10 CCR2 CCL2
Column: der096.nxml--Unnamed_0
Caption: As depicted in Tables II and **III**  Partial correlations (controlling for age and BMI) between mRNA level for CCL2, CCR2, MIF, TNF-α, IL-6, IL-10, IL-18, CD14, CD163 in adipose tissue and adiponectin and selected anthropometric/metabolic variables in all patients with PCOS (n = 30)CCL2CCR2MIFTNF-αIL-6IL-10IL-18CD14CD163Adiponectin

Paper: PMC3096560
